Paper: PMC4822213
Source: Rummagene, which extracts columns of genes from supplementary tables. Genes are given as human symbols even where the study used another organism, and not in the table's order.

Column: main.nxml--Target_gene
Caption: known stem cell biomarkers such as NANOG and neural cell biomarkers such as NEUROD1 (**Table 2**)  Genes regulated by retinoic acidT (Brachyury)OTX2DKK1NANOGDPPA3MIXL1TDGF1RARGPRDM14CD44PMAIP1POU5F1SOX9CA12THY1DLL3SNCGGABRB2CRABP2POU3F2CDX1MEIS1RARBHOXD4ASCL1HNF4ALEFTY2NEUROG2FOXA1HOXA4PAX6NEUROD1
Genes (31): CDX1, POU5F1, PRDM14, HNF4A, RARG, DKK1, DLL3, MEIS1, GABRB2, OTX2, LEFTY2, RARB, HOXD4, POU3F2, CD44, PAX6, THY1, CA12, SOX9, CRABP2, DPPA3, FOXA1, SNCG, MIXL1, PMAIP1, HOXA4, NEUROD1, NEUROG2, NANOG, CRIPTO, ASCL1

Column: mmc3.xlsx-Supp_table_1_Okino_et_al-Supplemental_Table_1_Assay_information
Genes (266): NEUROD1, ALDOC, DLL3, NCAM1, TCF4, MEIS1, ADORA1, CLDN3, CASP4, POU5F1, CRYAB, VEGFB, IGFBP3, FAM13A, MYOD1, FGF5, HCN1, PRKCB, RB1, HOXD4, NT5E, DES, CDK1, VEGFC, AP1G1, ATRX, NEUROG2, LIN28A, LOX, ALAS1, PGK1, CCND1, TBXT, HPRT1, ADCY5, SLITRK4, SNCG, OTX2, ETS1, CFHR4, LFNG, CA12, ASCL2, SOX7, RBBP8, PIK3CA, TBP, FBXO3, DRD2, ZFP42, LZTR1, NANOG, PAF1, TNFRSF1A, ARRDC3, BMP7, SMAD2, MESP1, SNX9, ADAMTS18, SLC26A2, PTEN, TCF3, ASCL1, SOX2, CCN5, ESR1, RARG, ARID5B, HSPA9, JAG1, DUSP1, PAX6, SGK3, RARB, DPPA3, RET, CRABP2, FGFR3, IRS1, KIT, DSP, BRCA2, ERBB2, H1-0, HSPB8, TAL1, FOXA1, SALL4, ERBB3, PIWIL3, ADH1C, CXCL10, PRRX1, SOX15, GFAP, SYNE1, PGR, CDX1, SLC2A3, GSC, GAPDH, GATA1, ERRFI1, SLC2A14, DPPA2, PIK3C2B, TLR4, CD38, CTNND2, HOXA4, RASGRP1, DDIT3, ZFX, MYBL2, CCNG2, MYC, ENG, SFTPB, CA9, SDCCAG8, ALB, BNIP3, FOS, ATF3, ESRRB, ALPL, AKT2, DMD, CASP1, NRIP1, VEGFA, SMAD3, NR6A1, HERC2, GREB1, TFRC, OLIG2, GDF3, CDC42, ADAMTS16, DPPA4, SMAD1, NPY1R, WNT1, SLC2A1, GATA2, CYP1B1, EGFR, NR5A2, BRAF, GABRB2, CHD7, ESR2, SGK1, NES, THY1, TRIM28, NF1, PCDH11X, GJA1, UTF1, CNOT3, ENO1, CD44, TAT, PPIH, FGF2, CXCL12, PIK3R1, SMO, MBP, TP53, AREG, ZNF395, ADM, CCNA2, NKX2-5, ACTA2, CXCL9, HAND1, CXCL11, MIXL1, PTPRT, DNMT3B, TFF1, KLF2, GLI2, MDM4, BAMBI, TENM1, RELB, PRDM14, STAT3, C3, LEFTY2, MYCN, CASP5, DPPA5, RARA, FZD7, MET, LRP1B, TCL1A, KAT5, NR0B1, DCX, KDM3A, EPCAM, SCN1A, TAGLN, NOTCH3, ETV2, SOX3, PMAIP1, MYBL1, EFNA1, SOX9, HSD17B1, CTSD, HK2, PDGFRA, PCNA, POU3F2, B2M, HNF4A, TBX3, TERT, FLII, TRADD, LOXL2, ABCA3, GATA6, DDIT4, TIPARP, GBX2, RIF1, KLF4, BTG2, GAS1, CRIPTO, FAM162A, CYP1A1, SOX17, EGR3, BCOR, BRCA1, EGR1, ISL1, TEK, CHI3L1, ENO2, HIF1A, IL2RA, CHD1, AICDA, ALDOA, IGFBP4, TLR2, ACTB, CASP8, EN2, THAP11, CDKN2A, NKX2-2, FOXG1
